Paper: PMC7012600
Source: Rummagene, which extracts columns of genes from supplementary tables. Genes are given as human symbols even where the study used another organism, and not in the table's order.

Column: elife-52283-fig1-data1.docx-0-Gene_1
Caption: PQFS in the gene and the promoter sequence of autophagy genes
Genes (9): ATG10, ATG12, ATG13, ATG14, ATG3, ATG5, ATG7, BECN1, MAP1LC3B
